Paper: PMC8997206
Source: Rummagene, which extracts columns of genes from supplementary tables. Genes are given as human symbols even where the study used another organism, and not in the table's order.

Column: jba-10-456-s001.docx-0-Criteria
Genes (8): C12orf57, C2, C3, C4A, C5, C6, C7, C9
